Paper: PMC5283081
Gene lists read by software from the paper's tables and supplementary files (Rummagene). Names were converted to human gene symbols, whatever the organism studied; row order is not kept.

Column: iovs-57-15-47_s02.xlsx-ProteinSummaryCounts-Unnamed_37; iovs-57-15-47_s02.xlsx-ProteinSummaryIntensities-Unnamed_37
Caption: Full, annotated protein reports (**Supplementary Materials S2**)  Click here for additional data file
Genes (105): A2M, ABI3BP, ADAMTS17, ADAMTSL1, ADAMTSL4, ADAMTSL5, AGRN, AMBP, ANXA1, ANXA13, ANXA2, ANXA5, ANXA6, C1QC, CCN2, CHADL, CHRDL1, CLEC18A, CLEC18B, CLEC18C, COL18A1, COL2A1, COL4A1, COL4A2, COL4A3, COL4A4, COL4A5, COL4A6, COL9A1, COL9A2, CSTA, CTSD, CXCL14, ECM1, EFEMP1, EFEMP2, EGFL7, EMILIN1, F13A1, F2, FBN1, FBN2, FBN3, FGA, FGB, FGG, FLG2, FN1, FRZB, HMCN1, HPX, HRG, HRNR, HSPG2, IL17D, ITIH4, ITIH5, LAMA5, LAMB2, LAMC1, LGALS1, LGALS3, LOXL1, LTBP1, LTBP2, LTBP3, MEGF6, MFAP2, MFAP5, MMRN1, MXRA5, NID1, NID2, OPTC, PAPLN, PF4, PLG, PRELP, PXDN, PXDNL, S100A4, S100A7, S100B, SEMA3B, SEMA3F, SERPINA1, SERPINA3, SERPINB12, SERPINB6, SERPINF1, SFRP2, SNED1, SPON1, TGFB2, TGFB3, TGM2, TGM3, THBS1, THSD4, TIMP3, TINAGL1, VCAN, VEGFB, VTN, WNT2B

Column: iovs-57-15-47_s02.xlsx-ProteinGroupedCounts-Unnamed_39
Caption: Full, annotated protein reports (**Supplementary Materials S2**)  Click here for additional data file
Genes (103): A2M, ABI3BP, ADAMTS17, ADAMTSL1, ADAMTSL4, ADAMTSL5, AGRN, AMBP, ANXA1, ANXA13, ANXA2, ANXA5, ANXA6, C1QC, CCN2, CHADL, CHRDL1, CLEC18A, COL18A1, COL2A1, COL4A1, COL4A2, COL4A3, COL4A4, COL4A5, COL4A6, COL9A1, COL9A2, CSTA, CTSD, CXCL14, ECM1, EFEMP1, EFEMP2, EGFL7, EMILIN1, F13A1, F2, FBN1, FBN2, FBN3, FGA, FGB, FGG, FLG2, FN1, FRZB, HMCN1, HPX, HRG, HRNR, HSPG2, IL17D, ITIH4, ITIH5, LAMA5, LAMB2, LAMC1, LGALS1, LGALS3, LOXL1, LTBP1, LTBP2, LTBP3, MEGF6, MFAP2, MFAP5, MMRN1, MXRA5, NID1, NID2, OPTC, PAPLN, PF4, PLG, PRELP, PXDN, PXDNL, S100A4, S100A7, S100B, SEMA3B, SEMA3F, SERPINA1, SERPINA3, SERPINB12, SERPINB6, SERPINF1, SFRP2, SNED1, SPON1, TGFB2, TGFB3, TGM2, TGM3, THBS1, THSD4, TIMP3, TINAGL1, VCAN, VEGFB, VTN, WNT2B

Column: iovs-57-15-47_s02.xlsx-ProteinsGroupedIntensities-Unnamed_45
Caption: Full, annotated protein reports (**Supplementary Materials S2**)  Click here for additional data file
Genes (100): A2M, ABI3BP, ADAMTS17, ADAMTSL1, ADAMTSL4, ADAMTSL5, AGRN, AMBP, ANXA1, ANXA13, ANXA2, ANXA5, ANXA6, C1QC, CCN2, CHADL, CHRDL1, CLEC18A, COL18A1, COL2A1, COL4A1, COL4A2, COL4A3, COL4A4, COL4A5, COL4A6, COL9A1, COL9A2, CSTA, CTSD, CXCL14, ECM1, EFEMP1, EFEMP2, EGFL7, EMILIN1, F13A1, F2, FBN1, FBN2, FBN3, FLG2, FN1, FRZB, HMCN1, HPX, HRG, HRNR, HSPG2, IL17D, ITIH4, ITIH5, LAMA5, LAMB2, LAMC1, LGALS1, LGALS3, LOXL1, LTBP1, LTBP2, LTBP3, MEGF6, MFAP2, MFAP5, MMRN1, MXRA5, NID1, NID2, OPTC, PAPLN, PF4, PLG, PRELP, PXDN, PXDNL, S100A4, S100A7, S100B, SEMA3B, SEMA3F, SERPINA1, SERPINA3, SERPINB12, SERPINB6, SERPINF1, SFRP2, SNED1, SPON1, TGFB2, TGFB3, TGM2, TGM3, THBS1, THSD4, TIMP3, TINAGL1, VCAN, VEGFB, VTN, WNT2B

Column: iovs-57-15-47_s03.xlsx-ProteinSummaryCounts-Unnamed_49; iovs-57-15-47_s03.xlsx-ProteinSummaryIntensities-Unnamed_49
Caption: Full, annotated protein reports (Supplementary Materials S2, **S3**)  Click here for additional data file
Genes (425): A2M, A2ML1, ABI3BP, ACAN, ADAM10, ADAM15, ADAM18, ADAM2, ADAM22, ADAM23, ADAM28, ADAM29, ADAM32, ADAMDEC1, ADAMTS1, ADAMTS10, ADAMTS12, ADAMTS13, ADAMTS14, ADAMTS15, ADAMTS2, ADAMTS20, ADAMTS3, ADAMTS6, ADAMTSL1, ADAMTSL2, ADAMTSL4, ADAMTSL5, ADIPOQ, AEBP1, AGRN, AGT, AMBP, ANGPTL2, ANGPTL3, ANGPTL5, ANGPTL7, ANOS1, ANXA1, ANXA2, ANXA3, ANXA4, ANXA5, ANXA6, BMP1, BMP10, BMP15, BMP2, BMP4, BMP7, C1QTNF3, C1QTNF9, CBLN2, CCL21, CELA2B, CHAD, CHADL, CHRDL1, CILP, CLEC14A, CLEC18B, CLEC3B, CLEC4M, COCH, COL11A1, COL11A2, COL14A1, COL17A1, COL18A1, COL1A1, COL1A2, COL21A1, COL22A1, COL24A1, COL25A1, COL27A1, COL2A1, COL3A1, COL4A1, COL4A3, COL4A5, COL4A6, COL5A1, COL5A2, COL5A3, COL6A1, COL6A2, COL6A3, COL6A5, COL6A6, COL7A1, COL9A1, COL9A2, COLEC12, COMP, CPAMD8, CPN2, CRIM1, CRISPLD1, CRLF1, CSF3, CSPG4, CSPG5, CST3, CST6, CSTB, CTHRC1, CTSA, CTSB, CTSC, CTSD, CTSF, CTSH, CTSK, CTSL, CTSV, DCN, DHH, DMBT1, ECM1, ECM2, EDIL3, EFEMP1, EFEMP2, EGF, EGFLAM, ELN, EMILIN1, EMILIN2, EMILIN3, EPYC, EYS, F10, F13B, F2, F9, FBLN1, FBLN2, FBLN5, FBN1, FBN2, FBN3, FGA, FGB, FGF19, FGFBP2, FGFBP3, FGG, FGL2, FLG, FLG2, FLT3LG, FMOD, FN1, FNDC1, FRAS1, FREM1, FREM2, FRZB, FST, FSTL1, GAS6, GLDN, GPC1, GPC5, GRIFIN, HAPLN1, HAPLN2, HAPLN3, HCFC1, HCFC2, HMCN1, HMCN2, HPSE, HPX, HRG, HSPG2, HTRA1, HTRA3, HYAL3, IFNB1, IGF2, IGFALS, IGFBP2, IGFBP4, IGFBP5, IGFBP6, IGFBP7, IGSF10, IL16, IL17D, IL1B, IL37, IMPG2, INHBB, INSL6, ISM1, ISM2, ITIH1, ITIH2, ITIH3, ITIH4, ITIH5, ITIH6, KNG1, KY, LAMA1, LAMA2, LAMA3, LAMA4, LAMA5, LAMB1, LAMB2, LAMB3, LAMC1, LGALS1, LGALS12, LGALS3, LGALSL, LGI2, LGI4, LMAN1, LOXL1, LOXL3, LPA, LRG1, LTBP1, LTBP2, LTBP3, LTBP4, LUM, MASP1, MASP2, MDK, MEGF10, MEGF11, MEGF6, MEGF8, MFAP2, MFAP3, MFAP4, MFAP5, MFGE8, MMP11, MMP13, MMP17, MMP2, MMP23B, MMP8, MMRN1, MMRN2, MSTN, MUC1, MUC12, MUC15, MUC16, MUC19, MUC2, MUC4, MUC5AC, MUC5B, MXRA5, NCAN, NDNF, NELL2, NID1, NID2, NPNT, NTN5, NTNG1, NTNG2, OGFOD1, OGN, OIT3, OPTC, OTOG, OTOL1, P3H1, P3H2, P3H3, P4HTM, PAMR1, PAPLN, PAPPA, PAPPA2, PCOLCE, PCSK5, PCSK6, PDGFA, PDGFC, PIK3IP1, PLAT, PLAU, PLG, PLOD1, PLXDC1, PLXDC2, PLXNA1, PLXNA2, PLXNA3, PLXNA4, PLXNB1, PLXNB2, PLXNC1, PLXND1, PODN, PODNL1, POSTN, PRELP, PRG4, PRL, PRSS1, PXDN, PXDNL, PZP, RELN, RPTN, S100A1, S100A13, S100A4, S100A9, S100B, S100G, S100P, SBSPON, SCUBE2, SDC1, SDC3, SEMA3A, SEMA3D, SEMA3F, SEMA4B, SEMA4C, SEMA4F, SEMA4G, SEMA5B, SEMA6A, SEMA6B, SEMA6D, SEMA7A, SERPINA1, SERPINA11, SERPINA3, SERPINA5, SERPINA6, SERPINB1, SERPINB2, SERPINB4, SERPINB6, SERPINC1, SERPIND1, SERPINE2, SERPINF1, SERPINF2, SERPING1, SERPINH1, SERPINI1, SFRP1, SFRP2, SFTPB, SFTPC, SHH, SLIT1, SLIT2, SLIT3, SLPI, SMOC1, SNED1, SPARC, SPARCL1, SPOCK1, SPOCK2, SPOCK3, SPON1, SPON2, SPP1, SRPX2, ST14, SULF1, SULF2, SVEP1, TCHH, TGFB2, TGFB3, TGFBI, TGM1, TGM2, TGM5, TGM6, THBS1, THBS2, THBS4, THPO, THSD4, TIMP1, TIMP2, TIMP3, TINAG, TLL1, TLL2, TMPRSS15, TNC, TNFSF12, TNN, TNR, TNXB, VCAN, VIT, VTN, VWA2, VWA3B, VWA5A, VWA5B1, VWDE, VWF, WFIKKN1, WFIKKN2, WNT3, WNT7A, WNT7B, WNT8B, WNT9A, ZP1, ZP3, ZP4

Column: iovs-57-15-47_s03.xlsx-ProteinGroupedCounts-Unnamed_51
Caption: Full, annotated protein reports (Supplementary Materials S2, **S3**)  Click here for additional data file
Genes (415): A2M, A2ML1, ABI3BP, ACAN, ADAM10, ADAM15, ADAM18, ADAM2, ADAM22, ADAM23, ADAM28, ADAM29, ADAM32, ADAMDEC1, ADAMTS1, ADAMTS10, ADAMTS12, ADAMTS13, ADAMTS14, ADAMTS15, ADAMTS2, ADAMTS20, ADAMTS3, ADAMTS6, ADAMTSL1, ADAMTSL2, ADAMTSL4, ADAMTSL5, ADIPOQ, AEBP1, AGRN, AGT, AMBP, ANGPTL2, ANGPTL3, ANGPTL5, ANGPTL7, ANXA1, ANXA2, ANXA3, ANXA4, ANXA5, ANXA6, BMP1, BMP10, BMP15, BMP2, BMP4, BMP7, C1QTNF3, C1QTNF9, CBLN2, CCL21, CELA2B, CHAD, CHADL, CHRDL1, CILP, CLEC14A, CLEC18B, CLEC3B, CLEC4M, COCH, COL11A1, COL11A2, COL14A1, COL17A1, COL18A1, COL1A1, COL1A2, COL21A1, COL22A1, COL24A1, COL25A1, COL2A1, COL3A1, COL4A1, COL4A3, COL4A5, COL4A6, COL5A1, COL5A2, COL5A3, COL6A1, COL6A3, COL6A5, COL6A6, COL9A1, COL9A2, COLEC12, COMP, CPAMD8, CPN2, CRIM1, CRISPLD1, CRLF1, CSF3, CSPG4, CSPG5, CST3, CST6, CSTB, CTHRC1, CTSA, CTSB, CTSC, CTSD, CTSF, CTSH, CTSK, CTSL, CTSV, DCN, DHH, DMBT1, ECM1, ECM2, EDIL3, EFEMP1, EFEMP2, EGF, EGFLAM, ELN, EMILIN1, EMILIN2, EMILIN3, EPYC, EYS, F10, F13B, F2, F9, FBLN1, FBLN2, FBLN5, FBN1, FBN2, FBN3, FGA, FGB, FGF19, FGFBP3, FGG, FGL2, FLG, FLG2, FLT3LG, FMOD, FN1, FNDC1, FRAS1, FREM1, FREM2, FRZB, FST, FSTL1, GAS6, GLDN, GPC1, GPC5, GRIFIN, HAPLN1, HAPLN2, HAPLN3, HCFC1, HCFC2, HMCN1, HMCN2, HPSE, HPX, HRG, HSPG2, HTRA1, HTRA3, HYAL3, IFNB1, IGF2, IGFALS, IGFBP2, IGFBP4, IGFBP5, IGFBP6, IGFBP7, IGSF10, IL16, IL17D, IL1B, IL37, IMPG2, INHBB, INSL6, ISM1, ISM2, ITIH1, ITIH2, ITIH3, ITIH4, ITIH5, ITIH6, KNG1, KY, LAMA1, LAMA2, LAMA3, LAMA4, LAMA5, LAMB1, LAMB2, LAMB3, LAMC1, LGALS1, LGALS12, LGALS3, LGALSL, LGI2, LGI4, LMAN1, LOXL1, LOXL3, LPA, LRG1, LTBP1, LTBP2, LTBP3, LTBP4, LUM, MASP1, MASP2, MDK, MEGF10, MEGF11, MEGF6, MEGF8, MFAP2, MFAP3, MFAP4, MFAP5, MFGE8, MMP11, MMP13, MMP17, MMP2, MMP23B, MMP8, MMRN2, MSTN, MUC1, MUC12, MUC16, MUC19, MUC2, MUC4, MUC5AC, MUC5B, MXRA5, NCAN, NDNF, NELL2, NID1, NID2, NPNT, NTN5, NTNG1, NTNG2, OGFOD1, OGN, OIT3, OPTC, OTOG, OTOL1, P3H1, P3H2, P3H3, P4HTM, PAMR1, PAPLN, PAPPA, PAPPA2, PCOLCE, PCSK5, PCSK6, PDGFA, PDGFC, PIK3IP1, PLAT, PLAU, PLG, PLOD1, PLXDC1, PLXDC2, PLXNA1, PLXNA2, PLXNA3, PLXNA4, PLXNB1, PLXNB2, PLXNC1, PLXND1, PODN, PODNL1, POSTN, PRELP, PRG4, PRL, PRSS1, PXDN, PXDNL, PZP, RELN, RPTN, S100A1, S100A13, S100A4, S100A9, S100B, S100G, S100P, SBSPON, SDC1, SDC3, SEMA3A, SEMA3D, SEMA3F, SEMA4B, SEMA4C, SEMA4F, SEMA5B, SEMA6A, SEMA6B, SEMA6D, SEMA7A, SERPINA1, SERPINA11, SERPINA3, SERPINA5, SERPINA6, SERPINB1, SERPINB2, SERPINB4, SERPINB6, SERPINC1, SERPIND1, SERPINE2, SERPINF1, SERPINF2, SERPING1, SERPINH1, SERPINI1, SFRP1, SFRP2, SFTPB, SFTPC, SHH, SLIT1, SLIT2, SLIT3, SLPI, SMOC1, SNED1, SPARC, SPARCL1, SPOCK1, SPOCK2, SPON1, SPON2, SPP1, SRPX2, ST14, SULF1, SULF2, SVEP1, TCHH, TGFB2, TGFB3, TGFBI, TGM1, TGM2, TGM5, TGM6, THBS1, THBS2, THBS4, THPO, THSD4, TIMP1, TIMP2, TIMP3, TINAG, TLL1, TLL2, TMPRSS15, TNC, TNFSF12, TNN, TNR, TNXB, VCAN, VIT, VTN, VWA2, VWA3B, VWA5A, VWA5B1, VWDE, VWF, WFIKKN1, WFIKKN2, WNT3, WNT7A, WNT7B, WNT8B, WNT9A, ZP1, ZP3, ZP4

Column: iovs-57-15-47_s03.xlsx-ProteinGroupedIntensities-Unnamed_65
Caption: Full, annotated protein reports (Supplementary Materials S2, **S3**)  Click here for additional data file
Genes (415): A2M, A2ML1, ABI3BP, ACAN, ADAM10, ADAM15, ADAM18, ADAM2, ADAM22, ADAM23, ADAM28, ADAM29, ADAM32, ADAMDEC1, ADAMTS1, ADAMTS10, ADAMTS12, ADAMTS13, ADAMTS14, ADAMTS15, ADAMTS2, ADAMTS20, ADAMTS3, ADAMTS6, ADAMTSL1, ADAMTSL2, ADAMTSL4, ADAMTSL5, ADIPOQ, AEBP1, AGRN, AGT, AMBP, ANGPTL2, ANGPTL3, ANGPTL5, ANGPTL7, ANXA1, ANXA2, ANXA3, ANXA4, ANXA5, ANXA6, BMP1, BMP10, BMP15, BMP2, BMP4, BMP7, C1QTNF3, C1QTNF9, CBLN2, CCL21, CELA2B, CHAD, CHADL, CHRDL1, CILP, CLEC14A, CLEC18B, CLEC3B, CLEC4M, COCH, COL11A1, COL11A2, COL14A1, COL17A1, COL18A1, COL1A1, COL1A2, COL21A1, COL22A1, COL24A1, COL25A1, COL2A1, COL3A1, COL4A1, COL4A3, COL4A5, COL4A6, COL5A1, COL5A2, COL5A3, COL6A1, COL6A3, COL6A5, COL6A6, COL9A1, COL9A2, COLEC12, COMP, CPAMD8, CPN2, CRIM1, CRISPLD1, CRLF1, CSF3, CSPG4, CSPG5, CST3, CST6, CSTB, CTHRC1, CTSA, CTSB, CTSC, CTSD, CTSF, CTSH, CTSK, CTSL, CTSV, DCN, DHH, DMBT1, ECM1, ECM2, EDIL3, EFEMP1, EFEMP2, EGF, EGFLAM, ELN, EMILIN1, EMILIN2, EMILIN3, EPYC, EYS, F10, F13B, F2, F9, FBLN1, FBLN2, FBLN5, FBN1, FBN2, FBN3, FGA, FGB, FGF19, FGFBP2, FGFBP3, FGG, FGL2, FLG, FLG2, FLT3LG, FMOD, FN1, FNDC1, FRAS1, FREM1, FREM2, FRZB, FST, FSTL1, GAS6, GLDN, GPC1, GPC5, GRIFIN, HAPLN1, HAPLN2, HAPLN3, HCFC1, HCFC2, HMCN1, HMCN2, HPSE, HPX, HRG, HSPG2, HTRA1, HTRA3, HYAL3, IFNB1, IGF2, IGFALS, IGFBP2, IGFBP4, IGFBP5, IGFBP6, IGFBP7, IGSF10, IL16, IL17D, IL1B, IL37, IMPG2, INHBB, INSL6, ISM1, ISM2, ITIH1, ITIH2, ITIH3, ITIH4, ITIH5, ITIH6, KNG1, KY, LAMA1, LAMA2, LAMA3, LAMA4, LAMA5, LAMB1, LAMB2, LAMB3, LAMC1, LGALS1, LGALS12, LGALS3, LGALSL, LGI2, LGI4, LMAN1, LOXL1, LOXL3, LPA, LRG1, LTBP1, LTBP2, LTBP3, LTBP4, LUM, MASP1, MASP2, MDK, MEGF10, MEGF11, MEGF6, MEGF8, MFAP2, MFAP3, MFAP4, MFAP5, MFGE8, MMP11, MMP13, MMP17, MMP2, MMP23B, MMP8, MMRN2, MSTN, MUC1, MUC12, MUC16, MUC19, MUC2, MUC4, MUC5AC, MUC5B, MXRA5, NCAN, NDNF, NELL2, NID1, NID2, NPNT, NTN5, NTNG1, NTNG2, OGFOD1, OGN, OIT3, OPTC, OTOG, OTOL1, P3H1, P3H2, P3H3, P4HTM, PAMR1, PAPLN, PAPPA, PAPPA2, PCOLCE, PCSK5, PCSK6, PDGFA, PDGFC, PIK3IP1, PLAT, PLAU, PLG, PLOD1, PLXDC1, PLXDC2, PLXNA1, PLXNA2, PLXNA3, PLXNA4, PLXNB1, PLXNB2, PLXNC1, PLXND1, PODN, PODNL1, POSTN, PRELP, PRG4, PRL, PRSS1, PXDN, PXDNL, PZP, RELN, RPTN, S100A1, S100A13, S100A4, S100A9, S100B, S100G, S100P, SBSPON, SDC1, SDC3, SEMA3A, SEMA3D, SEMA3F, SEMA4B, SEMA4F, SEMA5B, SEMA6A, SEMA6B, SEMA6D, SEMA7A, SERPINA1, SERPINA11, SERPINA3, SERPINA5, SERPINA6, SERPINB1, SERPINB2, SERPINB4, SERPINB6, SERPINC1, SERPIND1, SERPINE2, SERPINF1, SERPINF2, SERPING1, SERPINH1, SERPINI1, SFRP1, SFRP2, SFTPB, SFTPC, SHH, SLIT1, SLIT2, SLIT3, SLPI, SMOC1, SNED1, SPARC, SPARCL1, SPOCK1, SPOCK2, SPON1, SPON2, SPP1, SRPX2, ST14, SULF1, SULF2, SVEP1, TCHH, TGFB2, TGFB3, TGFBI, TGM1, TGM2, TGM5, TGM6, THBS1, THBS2, THBS4, THPO, THSD4, TIMP1, TIMP2, TIMP3, TINAG, TLL1, TLL2, TMPRSS15, TNC, TNFSF12, TNN, TNR, TNXB, VCAN, VIT, VTN, VWA2, VWA3B, VWA5A, VWA5B1, VWDE, VWF, WFIKKN1, WFIKKN2, WNT3, WNT7A, WNT7B, WNT8B, WNT9A, ZP1, ZP3, ZP4
